Source: Rummagene, which extracts columns of genes from supplementary tables. Genes are given as human symbols even where the study used another organism, and not in the table's order.

Genes (54): AP5Z1 B4GALNT1 CAPN1 DDHD1 GBA2 SPAST DDHD2 ATL1 CPT1C VPS37A MAG PLP1 CYP7B1 MTRFR SLC33A1 RTN2 GJC2 PNPLA6 KIF5A NT5C2 REEP1 ENTPD1 SPG21 L1CAM AP4M1 ERLIN1 KIF1C ATP13A2 WASHC5 AP4B1 FARS2 TFG C19orf12 SPG11 ZFYVE26 FA2H SPG7 ZFYVE27 ARL6IP1 IBA57 NIPA1 UCHL1 AP4S1 KIF1A DSTYK AP4E1 AMPD2 ERLIN2 REEP2 HSPD1 BSCL2 SPART CYP2U1 ALDH18A1
Column: fneur-09-00958.nxml--Designation
Caption: paraplegias (HSPs) are a genetically heterogeneous group of neurodegenerative disorders with a prevalence of ~3-9/**1**  Critical review of the current SPG loci curated from the Online Mendelian Inheritance in Man (OMIM) database and a PubMed literature review of “hereditary spastic paraplegia” and each HSP gene and/or loci numberL1CAMPLP1ATL1SPASTCYP7B1NIPA1SPG7WASHC5ALDH18A1KIF5ASPG11RTN2HSPD1SPG14ZFYVE26SPG16BSCL2ERLIN2–SPARTACP33DSTYKB4GALNT1DDHD1KIF1AREEP1ZFYVE27FA2HSPG37SPG38PNPLA6SPG41SLC33A1C19ORF12GJC2NT5C2GBA2AP4B1AP5Z1TECPR2AP4M1AP4E1AP4S1VPS37ADDHD2C12ORF65CYP2U1TFGKIF1CARL6IP1ERLIN1AMPD2ENTPD1REEP2CPT1CIBA57MAGCAPN1FARS2ATP13A2UCHL1

Genes (53): L1CAM ATP13A2 KIF1A NIPA1 FA2H DSTYK GJC2 ARL6IP1 AMPD2 VPS37A DDHD1 NT5C2 FARS2 UCHL1 AP5Z1 SPART CAPN1 SLC33A1 REEP2 RTN2 SPG21 ZFYVE26 ERLIN2 CYP2U1 GBA2 SPG11 IBA57 KIF1C TECPR2 CPT1C WASHC5 ALDH18A1 PLP1 ENTPD1 AP4B1 KIF5A AP4S1 CYP7B1 AP4M1 TFG SPAST ATL1 SPG7 DDHD2 ZFYVE27 B4GALNT1 ERLIN1 REEP1 BSCL2 HSPD1 PNPLA6 AP4E1 MAG
Column: fneur-09-00958.nxml--Gene

Paper: PMC6275194
